Source: Rummagene, which extracts columns of genes from supplementary tables. Genes are given as human symbols even where the study used another organism, and not in the table's order.

Genes (5): TRAF6 ROS1 WDR5 PRMT5 MAP3K5
Column: fonc-10-568574.nxml--Upstream_or_downstream_molecular
Caption: Cancers Of the Respiratory System and Others (**Table 3**)  TXNIP expression in cancers of the respiratory system and othersPI3K/AktASK1WDR5TRAF6miR-411-5p/3pChREBPJQ1PRMT5ROS

Paper: PMC7609813
